Source: Rummagene, which extracts columns of genes from supplementary tables. Genes are given as human symbols even where the study used another organism, and not in the table's order.

Genes (182): IRF1, CCL22, IL2RB, NAMPT, IL2, CD3E, PA2G4, GBP5, CD247, IFITM2, CKLF, RORA, LCP2, TCF4, LEPROTL1, FYB1, SRGN, H4C3, IDO1, RASGRP1, FCER1G, DDX21, EVL, KLRD1, PTPN22, XCL1, LPIN2, CD96, NCOR2, MGAT4A, ABRACL, GZMB, AAK1, HMGB2, TAGLN2, GZMA, LDHB, CD2, COXFA4L3, REL, STMN1, ITM2A, VMO1, MKI67, TIMP1, TPI1, ID2, GNG7, CD3D, GBP4, SMC4, LYZ, NASP, CCL3L1, CCL3, RIPOR2, CXCR4, CD40, SWAP70, IL32, CTSZ, TNFSF13B, TYMP, POU2F2, STOM, LYAR, XCL2, SAT1, TUBB, TNFRSF9, CD74, TXN, SYNE2, SPOCK2, KLRB1, IER3, BANK1, PIK3IP1, RAC1, CD8A, ARID5B, CST7, HLA-DPA1, GNLY, SYNGR2, TNFAIP2, MARCKS, HNRNPAB, S100A4, RANBP1, GIMAP1, FYN, VPREB3, LTA, HLA-DPB1, RGCC, CXCL16, IFNG, CSF2, LDHA, HLA-DRB5, MAL, ATAD2, RALGPS2, CXCL10, LCK, SMIM14, NKG7, IL7R, LAMP3, CCL4L2, MS4A1, WARS1, SLC25A5, CD79B, DUSP5, RCAN3, GBP1, CXCL8, TOP2A, ARL4C, TNFRSF4, HLA-DQB1, STAT1, TNF, TRAT1, PSMB9, IL2RA, GADD45A, PRF1, TYROBP, LAG3, CD7, CCL20, SAMSN1, HLA-DQA1, CXCL9, TUBA1B, CLEC2B, SYTL3, CD3G, CTSH, HOPX, RUNX3, TIGIT, NUB1, CCL4, CTSS, CCR7, TNFRSF13C, BIRC3, NDFIP1, CD40LG, PSME2, CSF2RA, PCNA, CD8B, CCND2, BASP1, HSPD1, GIMAP4, DUT, BCL11A, TNFRSF18, HCST, HLA-DRB1, CCL5, HLA-DRA, TYMS, SOD2, H2AZ1, TCF7, GIMAP7, ITGA1, TTC39C, JCHAIN, MAF, CD79A, PARP14, GPR171, ANXA1, PGAM1
Column: 41586_2024_7791_MOESM1_ESM.xlsx-SI_Table_2_-_Fig_3-Supplementary_Information_Table_2_-_Related_to_Figure_3

Genes (5): CD8A, CD4, FABP1, CD69, ITGAE
Column: 41586_2024_7791_MOESM1_ESM.xlsx-SI_Table_3_-_IF_mAbs-Supplementary_Information_Table_3_-_Immunofluorescence_Antibodies

Genes (5): CCL2, IL4, IL6, IL2, CXCL10
Column: 41586_2024_7791_MOESM14_ESM.xlsx-Ext_3e-Analyte

Paper: PMC11374719
